Paper: PMC9313566
Gene lists read by software from the paper's tables and supplementary files (Rummagene). Names were converted to human gene symbols, whatever the organism studied; row order is not kept.

Column: BCPT-130-606.nxml--Gene_name
Caption: were finally included for target prediction, many of which were monoterpenoids or sesquiterpenes (Table S**1**)  The target information of zedoary turmeric oil to dyspnoeaSCN5APTGS2TNFIL1BIL6NOS2NOS3ADRB2NR3C1BCL2CDKN1ATP53CYP2D6CYP3A4CYP1A2CYP1A1PARP1HMOX1CASP3MAPK14MPOPPARGNR1I2GSK3BEGFRMAPK1JAK2ALOX5NFE2L2AKT1STAT3
Genes (31): ADRB2, AKT1, ALOX5, BCL2, CASP3, CDKN1A, CYP1A1, CYP1A2, CYP2D6, CYP3A4, EGFR, GSK3B, HMOX1, IL1B, IL6, JAK2, MAPK1, MAPK14, MPO, NFE2L2, NOS2, NOS3, NR1I2, NR3C1, PARP1, PPARG, PTGS2, SCN5A, STAT3, TNF, TP53
